Paper: PMC9543043
Gene lists read by software from the paper's tables and supplementary files (Rummagene). Names were converted to human gene symbols, whatever the organism studied; row order is not kept.

Column: CEN-97-448-s001.docx-0-MPL
Caption: bespoke content to cover all exons and flanking sequences of 12 PPGL‐related genes plus EPA**S1**  Supporting information  Click here for additional data file
Genes (18): ALK, MLH1, FGFR1, KIT, AKT1, KRAS, FLT3, ATM, GNAQ, SMAD4, SMO, IDH1, SRC, NPM1, HRAS, RET, TP53, PIK3CA

Column: CEN-97-448-s001.docx-0-NRAS
Caption: bespoke content to cover all exons and flanking sequences of 12 PPGL‐related genes plus EPA**S1**  Supporting information  Click here for additional data file
Genes (16): ERBB4, APC, FGFR3, PTPN11, CTNNB1, GNAS, RB1, JAK2, EGFR, PTEN, STK11, IDH2, ABL1, KDR, JAK3, BRAF

Column: CEN-97-448-s001.docx-0-ATP1A1
Caption: bespoke content to cover all exons and flanking sequences of 12 PPGL‐related genes plus EPA**S1**  Supporting information  Click here for additional data file
Genes (14): CDH1, PDGFRA, FGFR2, MET, HNF1A, SMARCB1, ERBB2, FBXW7, CSF1R, GNA11, NOTCH1, EZH2, VHL, CDKN2A
